Source: Rummagene, which extracts columns of genes from supplementary tables. Genes are given as human symbols even where the study used another organism, and not in the table's order.

Genes (6): CD19, THY1, CD14, NT5E, CD34, PTPRC
Column: v1.xml-Table_1-Antibody

Paper: PMC13779979
